Paper: PMC8801921
Gene lists read by software from the paper's tables and supplementary files (Rummagene). Names were converted to human gene symbols, whatever the organism studied; row order is not kept.

Column: Table2.XLS-IRG_MAD-gene
Caption: Click here for additional data file
Genes (1287): A2M, ABCC4, ACO1, ACTA1, ACTG1, ACVR1B, ACVR1C, ACVR2A, ACVR2B, ACVRL1, ADAR, ADCYAP1R1, ADIPOQ, ADIPOR1, ADIPOR2, ADM, ADM2, ADRB1, ADRB2, ADRM1, AEN, AGER, AGRP, AGT, AGTR1, AGTR2, AHNAK, AKT1, AKT2, AKT3, ALB, AMBN, AMELX, AMH, AMHR2, ANGPT1, ANGPT4, ANGPTL1, ANGPTL2, ANGPTL3, ANGPTL4, ANGPTL5, ANGPTL6, ANGPTL7, ANXA6, AP3B1, APLN, APLNR, APOBEC3A, APOBEC3C, APOBEC3F, APOBEC3G, APOBEC3H, APOD, APOH, APOM, AQP9, AR, ARAF, AREG, ARG2, ARRB1, ARTN, AVP, AVPR1A, AVPR1B, AVPR2, AZGP1, AZU1, B2M, BACH2, BCL10, BCL3, BDNF, BECN1, BID, BIRC5, BLNK, BMP1, BMP10, BMP15, BMP2, BMP3, BMP4, BMP5, BMP6, BMP7, BMP8A, BMP8B, BMPR1A, BMPR1B, BMPR2, BPHL, BPI, BRAF, BRD8, BST2, BTC, BTK, C3, C3AR1, C5, C5AR1, C8G, CACYBP, CALCA, CALCB, CALCR, CALCRL, CALR, CAMP, CANX, CARD11, CASP3, CAT, CBL, CBLB, CBLC, CCK, CCL1, CCL11, CCL13, CCL14, CCL15, CCL16, CCL17, CCL18, CCL19, CCL2, CCL20, CCL21, CCL22, CCL23, CCL24, CCL25, CCL26, CCL27, CCL28, CCL3, CCL3L1, CCL4, CCL4L2, CCL5, CCL7, CCL8, CCR1, CCR10, CCR3, CCR4, CCR5, CCR6, CCR7, CCR8, CCR9, CCRL2, CD14, CD19, CD1A, CD1B, CD1C, CD1D, CD1E, CD209, CD22, CD244, CD247, CD28, CD320, CD3D, CD3E, CD3G, CD4, CD40, CD40LG, CD48, CD70, CD72, CD74, CD79A, CD79B, CD81, CD86, CD8A, CD8B, CDC42, CDH1, CDK4, CELA1, CER1, CETP, CGA, CGB1, CGB2, CGB5, CGB7, CGB8, CHGA, CHGB, CHIT1, CHP2, CHUK, CIITA, CKLF, CLCF1, CLDN4, CLEC11A, CLEC4M, CMA1, CMKLR1, CMTM1, CMTM2, CMTM3, CMTM4, CMTM5, CMTM6, CMTM7, CMTM8, CNTF, CNTFR, COLEC10, COLEC12, CORT, CR2, CRABP1, CRABP2, CREB1, CRH, CRHR1, CRHR2, CRIM1, CRIPTO, CRLF1, CRLF2, CRLF3, CRP, CSF1, CSF1R, CSF2, CSF2RA, CSF2RB, CSF3, CSF3R, CSH1, CSH2, CSHL1, CSK, CSPG5, CSRP1, CST4, CTF1, CTLA4, CTSB, CTSE, CTSG, CTSS, CX3CL1, CX3CR1, CXCL1, CXCL10, CXCL11, CXCL12, CXCL13, CXCL14, CXCL16, CXCL17, CXCL2, CXCL3, CXCL5, CXCL6, CXCL9, CXCR3, CXCR4, CXCR5, CXCR6, CYBB, CYLD, CYSLTR1, CYSLTR2, DAXX, DCD, DCK, DDX17, DEFA1, DEFA3, DEFA4, DEFA5, DEFA6, DEFB1, DEFB103B, DEFB104A, DEFB104B, DEFB105A, DEFB106A, DEFB106B, DEFB107A, DEFB108B, DEFB110, DEFB112, DEFB113, DEFB114, DEFB115, DEFB116, DEFB118, DEFB119, DEFB121, DEFB123, DEFB124, DEFB125, DEFB126, DEFB127, DEFB128, DEFB129, DEFB132, DEFB134, DEFB136, DES, DHX58, DKK1, DLL4, DMBT1, DUOX1, DUOX2, EBI3, ECD, EDN1, EDN2, EDN3, EDNRA, EDNRB, EED, EGF, EGFR, EIF2AK2, ELANE, ELAVL1, ELN, ENG, EPGN, EPO, EPOR, ERAP1, ERAP2, EREG, ESM1, ESR1, ESR2, ESRRA, ESRRB, ESRRG, F2R, F2RL1, FABP12, FABP2, FABP3, FABP4, FABP5, FABP6, FABP7, FABP9, FAM3B, FAM3C, FAM3D, FAS, FASLG, FCER1G, FCGR2B, FCGR3A, FCGR3B, FCGRT, FCN2, FGA, FGF1, FGF10, FGF11, FGF12, FGF13, FGF14, FGF16, FGF17, FGF18, FGF19, FGF2, FGF20, FGF21, FGF22, FGF23, FGF3, FGF4, FGF5, FGF6, FGF7, FGF8, FGF9, FGFR1, FGFR2, FGFR3, FGFR4, FGFRL1, FGR, FIGNL2, FLT1, FLT3, FLT3LG, FLT4, FOS, FPR1, FPR2, FSHB, FSHR, FURIN, FYN, GAL, GALP, GALR2, GALR3, GAST, GBP2, GCG, GCGR, GDF1, GDF10, GDF11, GDF15, GDF2, GDF3, GDF5, GDF6, GDF7, GDF9, GDNF, GFAP, GH1, GH2, GHR, GHRH, GHRHR, GHRL, GHSR, GIP, GIPR, GKN1, GLP1R, GLP2R, GMFB, GMFG, GNAI1, GNLY, GNRH1, GNRH2, GNRHR, GPHA2, GPHB5, GPI, GPR17, GPR32, GPR33, GRAP2, GRB2, GREM1, GREM2, GRN, GRP, GSK3B, GUCA2A, GZMB, HAMP, HBEGF, HCK, HCST, HDAC1, HDGF, HFE, HGF, HLA-A, HLA-B, HLA-C, HLA-DMA, HLA-DMB, HLA-DOA, HLA-DOB, HLA-DPA1, HLA-DPB1, HLA-DQA1, HLA-DQB1, HLA-DRA, HLA-DRB1, HLA-DRB5, HLA-E, HLA-F, HLA-G, HMGB1, HMOX1, HNF4A, HNF4G, HRAS, HRG, HSP90AA1, HSP90AB1, HSPA1A, HSPA1B, HSPA1L, HSPA2, HSPA4, HSPA5, HSPA6, HSPA8, HTN1, HTN3, HTR1A, HTR3A, HTR3B, HTR3C, HTR3D, HTR3E, IAPP, ICAM1, ICAM2, ICOS, IDO1, IFI30, IFIH1, IFITM1, IFNA1, IFNA10, IFNA13, IFNA14, IFNA16, IFNA17, IFNA2, IFNA21, IFNA4, IFNA5, IFNA6, IFNA7, IFNA8, IFNAR1, IFNAR2, IFNB1, IFNE, IFNG, IFNGR1, IFNGR2, IFNK, IFNW1, IGF1, IGF1R, IGF2, IGF2R, IKBKB, IKBKE, IKBKG, IL10, IL10RA, IL10RB, IL11, IL11RA, IL12A, IL12B, IL12RB1, IL12RB2, IL13, IL13RA1, IL13RA2, IL15, IL15RA, IL16, IL17A, IL17B, IL17C, IL17D, IL17F, IL17RA, IL17RB, IL17RC, IL17RD, IL17RE, IL18, IL18R1, IL18RAP, IL19, IL1A, IL1B, IL1R1, IL1R2, IL1RAP, IL1RN, IL2, IL20, IL20RA, IL20RB, IL21, IL21R, IL22, IL22RA1, IL22RA2, IL23A, IL23R, IL24, IL25, IL26, IL27, IL27RA, IL2RA, IL2RB, IL2RG, IL3, IL31, IL31RA, IL32, IL33, IL33R, IL34, IL36R, IL38, IL3RA, IL4, IL4R, IL5, IL5RA, IL6, IL6R, IL6ST, IL7, IL7R, IL9, IL9R, ILK, INHA, INHBA, INHBB, INHBC, INHBE, INPP5D, INS, INS-IGF2, INSL3, INSL4, INSL5, INSL6, INSR, IREB2, IRF1, IRF3, IRF5, IRF7, IRF9, ISG15, ISG20, ISG20L2, ITGAL, ITGAV, ITGB2, ITK, JAG1, JAG2, JAK1, JAK2, JUN, JUND, KCNH2, KDR, KIR2DL1, KIR2DL3, KIR2DL4, KIR2DS4, KIR3DL1, KIR3DL2, KIR3DL3, KITLG, KL, KLKB1, KLRC1, KLRC2, KLRC3, KLRC4, KLRD1, KLRK1, KNG1, KRAS, LACRT, LALBA, LANCL1, LAT, LBP, LCK, LCN1, LCN10, LCN12, LCN15, LCN2, LCN6, LCN8, LCN9, LCNL1, LCP2, LEAP2, LECT2, LEFTY1, LEFTY2, LEP, LEPR, LGMN, LGR4, LGR5, LGR6, LHB, LHCGR, LIF, LIFR, LILRB3, LIMS1, LMBR1, LMBR1L, LPA, LRP1, LRSAM1, LTA, LTB, LTB4R, LTB4R2, LTBP1, LTBP2, LTBP3, LTBP4, LTBR, LTF, LYN, LYZ, MALT1, MAP2K1, MAP2K2, MAP3K14, MAP3K8, MAPK1, MAPK14, MAPK3, MAPK8, MAPT, MARCO, MASP1, MASP2, MAVS, MBL2, MC1R, MC2R, MC3R, MC4R, MCHR1, MCHR2, MDK, MET, MIA, MICA, MICB, MIF, MLN, MLNR, MMP12, MMP9, MPL, MPO, MR1, MSR1, MSTN, MTNR1A, MTNR1B, MUC4, MUC5AC, MX1, MX2, NAMPT, NCK1, NCK2, NCR1, NCR2, NCR3, NDP, NDRG1, NEDD4, NENF, NEO1, NFAT5, NFATC1, NFATC2, NFATC3, NFATC4, NFKB1, NFKBIA, NFKBIB, NFKBIE, NFKBIZ, NFYA, NFYB, NFYC, NGF, NGFR, NLRX1, NMB, NMBR, NOD1, NOD2, NODAL, NOS1, NOS2, NOX1, NOX3, NOX4, NOX5, NPFF, NPPA, NPPB, NPPC, NPR1, NPR3, NPY, NR0B1, NR0B2, NR1D1, NR1D2, NR1H2, NR1H3, NR1H4, NR1I2, NR1I3, NR2C1, NR2C2, NR2E1, NR2E3, NR2F1, NR2F2, NR2F6, NR3C1, NR3C2, NR4A1, NR4A2, NR4A3, NR5A1, NR5A2, NR6A1, NRAS, NRG1, NRG2, NRG3, NRG4, NRP1, NRP2, NRTN, NTF3, NTF4, NTS, NUDT6, OAS1, OASL, OBP2A, OBP2B, OGFR, OGN, OLR1, OPRD1, OPRK1, OPRL1, OPRM1, ORM1, ORM2, OSGIN1, OSM, OSMR, OSTN, OXT, OXTR, PAEP, PAK1, PAK2, PAK3, PAK4, PAK6, PCSK1, PCSK2, PDCD1, PDF, PDGFA, PDGFB, PDGFC, PDGFD, PDGFRA, PDGFRB, PDGFRL, PDIA2, PDIA3, PDK1, PDYN, PENK, PF4, PF4V1, PGC, PGF, PGLYRP1, PGLYRP2, PGLYRP3, PGLYRP4, PGR, PGRMC2, PI15, PI3, PIK3CA, PIK3CB, PIK3CD, PIK3CG, PIK3R1, PIK3R2, PIK3R3, PIK3R5, PLA2G2A, PLAU, PLAUR, PLCG1, PLCG2, PLSCR1, PLTP, PLXNA1, PLXNA2, PLXNA3, PLXNA4, PLXNB1, PLXNB2, PLXNB3, PLXNC1, PLXND1, PMCH, PML, PMP2, PNOC, POMC, PPARA, PPARD, PPARG, PPBP, PPIA, PPP3CA, PPP3CB, PPP3CC, PPP3R1, PPP3R2, PPP4C, PPY, PRDX1, PRDX2, PRF1, PRKCA, PRKCB, PRKCG, PRKCQ, PRL, PRLH, PRLHR, PRLR, PROC, PROCR, PROK1, PROK2, PRTN3, PSMB8, PSMC1, PSMC2, PSMC3, PSMC4, PSMC5, PSMC6, PSMD1, PSMD10, PSMD11, PSMD13, PSMD14, PSMD2, PSMD3, PSMD4, PSMD5, PSMD6, PSMD7, PSMD8, PSME1, PSME2, PSME3, PSPN, PTAFR, PTGDR, PTGDS, PTGER1, PTGER2, PTGER3, PTGER4, PTGFR, PTGS2, PTH, PTH1R, PTH2, PTH2R, PTHLH, PTK2, PTK2B, PTN, PTPN11, PTPN6, PTPRC, PTX3, PYY, QRFP, R3HDML, RABEP1, RABEP2, RAC1, RAC2, RAC3, RAET1E, RAET1G, RAET1L, RAF1, RARA, RARB, RARG, RASGRP1, RASGRP3, RBP1, RBP2, RBP4, RBP5, RBP7, REG1A, REG3G, RELA, RELB, RETN, RETNLB, RFX5, RFXANK, RFXAP, RHOA, RIGI, RLN1, RLN3, RNASE2, RNASE3, RNASE7, RNASEL, ROBO1, ROBO2, ROBO3, RORA, RORB, RORC, RSAD2, RXFP1, RXFP2, RXFP3, RXRA, RXRB, RXRG, S100A1, S100A10, S100A11, S100A12, S100A13, S100A14, S100A16, S100A2, S100A3, S100A5, S100A6, S100A7, S100A7A, S100A8, S100A9, S100B, S100G, S100P, S100Z, S1PR1, S1PR2, SAA1, SAA2, SBDS, SCG2, SCGB3A1, SCT, SCTR, SDC1, SDC2, SDC3, SDC4, SECTM1, SEMA3A, SEMA3B, SEMA3C, SEMA3D, SEMA3E, SEMA3F, SEMA3G, SEMA4A, SEMA4B, SEMA4C, SEMA4D, SEMA4F, SEMA4G, SEMA5A, SEMA5B, SEMA6A, SEMA6B, SEMA6C, SEMA6D, SEMA7A, SEMG1, SEMG2, SERPINA3, SERPIND1, SFTPA1, SFTPA2, SFTPD, SH2D1A, SH2D1B, SH3BP2, SHC1, SHC2, SHC3, SHC4, SKIC2, SLC10A2, SLC11A1, SLC22A17, SLC29A3, SLC40A1, SLIT1, SLIT2, SLPI, SLURP1, SOCS1, SOCS3, SOD1, SORT1, SOS1, SOS2, SP1, SPAG11A, SPAG11B, SPINK5, SPP1, SRC, SST, SSTR1, SSTR2, SSTR5, STAB2, STAT1, STAT3, STC1, STC2, SYK, SYTL1, TAC1, TACR1, TANK, TAP1, TAP2, TAPBP, TAPBPL, TBK1, TCF7L2, TCHHL1, TEC, TEK, TFR2, TFRC, TG, TGFA, TGFB1, TGFB2, TGFB3, TGFBR1, TGFBR2, TGFBR3, THBS1, THPO, THRA, THRB, TIE1, TINAGL1, TK2, TLR1, TLR2, TLR3, TLR4, TLR7, TLR8, TMPRSS6, TMSB10, TMSB15A, TMSB15B, TMSB4X, TMSB4Y, TNC, TNF, TNFAIP3, TNFRSF10A, TNFRSF10B, TNFRSF10C, TNFRSF10D, TNFRSF11A, TNFRSF11B, TNFRSF12A, TNFRSF13B, TNFRSF13C, TNFRSF14, TNFRSF17, TNFRSF18, TNFRSF19, TNFRSF1A, TNFRSF1B, TNFRSF21, TNFRSF25, TNFRSF4, TNFRSF6B, TNFRSF8, TNFRSF9, TNFSF10, TNFSF11, TNFSF12, TNFSF13, TNFSF13B, TNFSF14, TNFSF15, TNFSF18, TNFSF4, TNFSF8, TNFSF9, TOR2A, TPM2, TPT1, TRAF3, TRH, TRHR, TRIM22, TRIM27, TRIM5, TRPC4AP, TSHB, TSHR, TSLP, TUBB3, TXK, TXLNA, TYK2, TYMP, TYROBP, UBR1, UBXN1, UCN, UCN2, UCN3, ULBP1, ULBP2, ULBP3, UMODL1, UNC93B1, UTS2, VAV1, VAV2, VAV3, VCAM1, VDR, VEGFA, VEGFB, VEGFC, VGF, VIM, VIP, VIPR1, VIPR2, VTN, WFDC2, WFIKKN1, WNT5A, XCL1, XCL2, XCR1, ZAP70, ZC3HAV1, ZC3HAV1L, ZYX

Column: fgene-12-736187.nxml--Gene_symbol
Caption: Cox regression analysis identified S100A11, PLAUR, NCF2, FCGR2B, and ARPC1B to be prognostically significant (**Table 1**)  Identification of signature genes and their regression coefficientsARPC1BFCGR2BNCF2PLAURS100A11
Genes (5): ARPC1B, FCGR2B, NCF2, PLAUR, S100A11
